Gene lists read by software from the paper's tables and supplementary files (Rummagene). Names were converted to human gene symbols, whatever the organism studied; row order is not kept.

Genes (50): GLTP SEC62 AKR7A2 TMED7 CPNE1 ZNF706 TXNRD1 EXOSC4 LAGE3 LSM7 NTPCR UPF2 ECE1 ABHD3 IVL NUDT5 NHLRC2 NUCLEOLIN TRAPPC5 CD47 B4GALT5 SLC27A1 PARP9 NDUFS2 TMEM33 CMAS DENR FANCI LSS NDUFAF4 PELO UTP20 SNX6 THEMIS2 NDUFA13 TMEM192 ESD PGS1 BAG6 MS4A6A COX15 SLC25A13 RNASEH2B HNRNPH2 HSP90AA1 TLCD1 AGPAT1 IBA57 UROD EIF2B5
Column: ct9-13-e00486-s001.docx-0-Unnamed_0
Caption: SUPPLEMENTARY MATERIAL

Genes (5): NDUFAF4 AGPAT1 LSM7 CD47 TMEM192
Column: ct9-13-e00486-s001.docx-1-Protein; ct9-13-e00486.nxml--Protein
Caption: SUPPLEMENTARY MATERIAL

Genes (50): PTGES PTMA PUM1 PDLIM4 PELO MYADM GLTP MFSD1 ATP6V1C1 AGPAT1 TXNRD1 ZNF706 STXBP5 RSU1 RO60 CTSS RIGI BPI SECISBP2 GATA6 CLPTM1 DENR ESD AAAS NHLRC2 TUBGCP4 PPM1G COX6B1 STBD1 C1orf122 EIF2S2 HNRNPH2 RPS18 CMAS ESYT2 EVL HRNR SLC35F6 TGM2 OLFM4 DAD1 ABHD6 NUDT5 SNX5 ADAM15 CXXC1 AMDHD2 DYSF DYM VPS33A
Column: ct9-13-e00486-s001.docx-2-Protein
Caption: SUPPLEMENTARY MATERIAL

Paper: PMC9132532
